Source: Rummagene, which extracts columns of genes from supplementary tables. Genes are given as human symbols even where the study used another organism, and not in the table's order.

Genes (5): CAV1, CEBPA, CFD, GAPDH, LPL
Column: 13287_2021_2356_MOESM1_ESM.docx-0-Gene
Caption: To isolate total cellular RNA, cell-laden scaffolds were transferred into a **1**  Additional file 1: Figure S1. Relative expression levels of adipogenic marker genes in hBMSCs cultured under adipogenic conditions (AM) in soft or stiff scaffolds. Data are normalized to that from Soft-GM group (cultured under control growth conditions). N = 4. *, p<0.05; **, p<0.01; ****, p<0.0001. GM = growth medium; AM = adipogenic medium. Figure S2. Relative expression level of CAV1 at 48 h after transfection. Data are normalized to that in CTRL group, which was not treated with siRNA or transfection agents. N = 4. ***, p<0.001; ****, p<0.0001. Table S1. Primer sequences for qRT-qPCR. Table S2. Information of antibodies used in this study

Paper: PMC8201886
